Paper: PMC6322779
Source: Rummagene, which extracts columns of genes from supplementary tables. Genes are given as human symbols even where the study used another organism, and not in the table's order.

Column: pone.0209669.s004.docx-0-
Caption: components 2–6 were responsible for 12%, 10%, 6%, 4% and 4% respectively (S1 Table). **S2 Table**  Loading coefficients of the 29 cytokines on the retained six principal components.(DOCX)  Click here for additional data file
Genes (15): CCL2, IL6, CXCL10, EGF, VEGFA, IL5, IL2, IL4, IL17A, IL10, IL13, IL3, IL7, IL1RN, IL15
